Gene lists read by software from the paper's tables and supplementary files (Rummagene). Names were converted to human gene symbols, whatever the organism studied; row order is not kept.

Genes (1941): PLAAT3 SLC16A7 SYT7 DUSP7 GRAMD1A TC2N PRELID3A CARHSP1 RASAL2 HSD17B8 DAGLB CTSZ CD52 NOP10 GRK3 COX19 AGPAT4 PLXNA3 MT-ND5 FIZ1 IMPA2 RNF157 SLC7A8 TTC12 GRWD1 DLAT LY9 REX1BD ATRIP KCTD13 SH2D3C PPP1R3B ANGPTL2 RANGAP1 TBX2 MAN1A1 CPED1 ZC3H3 FAM76A RBM4B FSTL1 CD244 MLH3 ADIPOQ TRAK1 DLC1 ADGRL1 FXYD5 NT5C DDX19B SLC25A25 BLCAP AGTR1 TMEM11 SEMA4D DUSP11 BCL9L TPX2 CD86 ABHD6 SLC44A1 MYLK3 RAI14 CCDC88C GOLGA1 MMACHC NAGPA GPRC5C CXCL12 PSME2 LTC4S EGFL7 LGALS9 MRPL43 IFT81 LMO7 VPS52 HIF1AN TCF7 SEPTIN8 ADGRG6 FASTKD5 MIEN1 SCUBE2 STIM1 EIF5A UACA TRERF1 DIPK1A KIFC3 TK1 RIT1 SMIM20 COL6A3 TCF15 ZFAND2A KLHL26 TBP MIS12 POLN PDE1A MAT2A PALD1 ARF4 SERPING1 CELF2 DIPK2A AP1B1 TAL1 YRDC CTNS TMX2 ZNF366 TMEM63B MAL2 MYD88 KNTC1 ODR4 PLEKHJ1 COX5A SESTD1 TSPYL2 S1PR2 LPAR6 SRP72 IRGQ COX14 RHOBTB2 FEM1A NOX4 PDE2A MARVELD2 MED25 BTC MRGPRF SDC3 LSMEM1 PDIA5 CD93 KLF9 RAB13 PGRMC1 ACP6 CENPF LCP1 SHISA5 MAPK6 RFX1 CD34 AVPI1 DFFA FRMD4B ARFRP1 UNC13D PTPRB SNRNP35 ADA BMP2 LBP KIAA1143 CIAPIN1 STMN1 RGS6 SH3PXD2B GCNT1 GFRA2 FRY ITGAL RAPGEF2 MGST2 RXRG RBAK SGO2 PPP2R1B NSD2 TOMM40 EVC MRPL48 ASB2 ADPRM GDPD3 REEP3 SHISA4 ENPEP DOCK4 CHML RAB4B FAHD1 MLLT1 PYROXD2 CD84 KRAS SYNGR2 SOCS2 AASS ZBTB2 NLRC5 FAP MGLL CYTH4 XRCC1 SLC6A9 CKB XYLT2 NAT9 RRP8 SYNE2 CYBC1 FAM114A1 IGF1R CR2 SOX18 TF TMEM204 ARHGEF6 PCIF1 PRKCA PANK4 BCAS1 CHD7 TOE1 IPO8 GCN1 CHL1 SOX6 PLEKHA6 GNA15 ACADS SFXN3 CPM PDCD2 YARS2 ADIRF PARP10 EPHX3 GYG2 AUH SCARA5 ABCD1 ASAP2 ZNF41 KLB PAK4 GJA4 RASGRP4 ING2 MAGI1 SPIN2A TSKS SRSF10 HIVEP3 ARAP3 RBM28 WDR93 RHOG NOTCH2 RASGRF2 NUDT14 SLC16A13 AHCY UCK1 ENPP5 HACD4 FOXP4 NIBAN1 ABCA3 TCHP DVL1 RNF10 ZNF705A CAB39 SH3TC2 ARHGAP18 PEAR1 CD74 KANSL1L PIDD1 DHCR7 TENM1 CNN2 LFNG WDR74 FERMT3 HAUS7 ZNF266 PRKD2 XDH CDK5 FAR2 HIF3A CRY1 LAT2 CDC42EP5 PEA15 WDR5B QPRT TTC9C ZCCHC3 DSE ZBTB37 ECE1 PPARGC1B SESN2 DEPP1 HINT2 TNK2 TRAPPC4 MTO1 ARID5A MYH9 LRP3 HNRNPAB F11R STOX2 CTC1 CFAP69 CCDC69 FOCAD ENTPD1 IDH3A LTBP2 PLBD1 GFUS FKBPL ZNF521 FBLN5 CASKIN2 CEP19 AK5 EFL1 GPR146 AOX1 GMIP CAMKMT HCK LIMCH1 ARFGAP2 WRAP53 IL2RG NOL11 MANF TMEM51 MRAS TRPC1 RNF126 NHLRC2 LRP12 HSPA12A C4A PLD2 DCAF15 ACTN4 PPP1R1B POR ABCB6 ZBTB18 SUN1 ROBO1 SEMA4A SNX18 DTX1 ZDHHC13 SAT2 NDUFB9 PRAG1 PEX16 XAF1 BAG3 NFYB MCM2 TBL3 PCK1 PET100 BLNK IPMK EZR VAV1 GTF2H4 PXMP2 SCARF1 ZNF782 VNN2 BIN2 FGD6 HESX1 EPB41L3 TAMALIN AOC3 FAM162A PHLPP1 ZKSCAN1 SLC25A33 TXNDC12 HES1 TLE3 PCDH9 PLXNA2 FCF1 IFIT3 HSD17B11 UBTF SDK1 STARD13 ZNF362 OSMR EDN1 STRBP RAPGEF3 SLC25A13 SCPEP1 ERG DPAGT1 CDH11 SASH1 SAMD4B MGAT1 DAXX B3GNT2 TYW2 PSMC4 ADGB TOMM5 FAM161A DMAC1 PLEKHG3 HOXA7 LHX6 EPN2 CYB5R3 BORA RAD54L2 TIMM10 FAM53C DIMT1 PRDM8 RNF144B GNAT1 PLXNC1 EVI2A PTGES2 TNS3 SIGIRR TWF2 HSP90AB1 FCGR2A IFI44L FAAP20 RAB20 DYNC2I1 CADPS2 ZNF227 HMGN5 NICN1 COMTD1 ENG CCDC137 LTBP1 PTPN1 TUBA1C AIMP2 REXO2 TFEC ITGA1 PBX4 MRPL23 DDX47 SEPTIN9 ZBTB40 RBM7 PINX1 HLF AOC2 TRPV2 SMTN MYLK PRKD1 COL14A1 FAM199X ARHGAP4 CCDC71 IRF5 VEGFA P4HTM VASP COL12A1 SETBP1 SLC38A7 ID1 SLC67A1 NAALADL2 ADGRD1 SUOX NHERF2 SLC29A2 SCNM1 PRRX2 ALKBH6 FCGR1A CLECL1 LRRC71 GK PTPRE ADTRP LGR4 TKFC PTCD2 SLC13A3 TOMM40L EIF4A1 S100A9 CD55 GNL3 SUSD6 THRB ELK3 SLC22A17 USP19 COMMD9 HEYL CD300LG SH3BP5 SLC43A2 CHRAC1 KCNJ8 BRCA2 RETREG1 CDH5 CCNB1IP1 SEMA3C PCK2 PSPH MECOM CORO1A HARS1 PELP1 RGS3 KDM5B SYCP2 KLHL29 EEIG2 PDZD2 FLT1 LDLRAD3 CREB3L1 TRIM45 PRKG1 COMMD5 VPS11 SEC22C EGFLAM HOXC8 ECI2 EMCN AMDHD2 DCBLD2 FAM110A PLEKHB2 ALDH1L2 SLC38A10 GPAT3 JARID2 BNC2 ITGA10 FCER1G BTBD19 OSGEPL1 NDUFA7 FAM241B MLF1 PLA2G4A JMJD7 TMEM120A POLR3C MITD1 EIF3K ADGRG1 TRPT1 CDAN1 PVR TRIM26 TRARG1 DDIT4 TGFB1 CHST7 RIPOR2 B3GNT3 THTPA CALML4 TGFBR3 SIX1 MSRB1 OLFML3 PEDS1 NFIX ZNF827 HSD17B10 PTPRC GLUL CERCAM NEDD9 ADCY7 TUFM CNPY3 HIBCH SCD CAD DNAAF2 CHRNE BAZ2A RHBDF2 H2AZ1 PARVB PLEKHA5 ESAM FASTKD1 ADD3 LAMTOR1 EOGT PCDH1 UBALD2 CCDC61 ITPRID2 CARS1 MKI67 DQX1 ZNF500 THAP8 BLTP2 UNC119 PLA2G7 PROSER2 CLN3 FYB2 ING5 TPM2 MAPK8IP3 SCRN2 SLC8B1 SHE PLA2G15 UBE2C NUP85 AKR1A1 ZMPSTE24 OLFML2B EHBP1L1 MTIF2 PCSK6 ATP8A1 BTG2 UBE2D1 ELMO1 ZNF391 GIPC2 CENPL PCYT2 ADAMTS15 NOTCH3 FMNL2 PIM3 TRMT5 TRIM52 SOX17 STAT2 NDFIP2 SMARCD3 MITF SNX17 PTPN13 EEPD1 CD247 RRP1B METTL2A GYPC ANGPT1 ZFHX4 GDA PDLIM5 MFNG CZIB SNRPA1 EXOSC8 ZBTB25 MATK MAGEF1 PRMT1 FSCN1 COX4I2 GRHPR RNPS1 NR2F2 DNAJC5 TENM4 ARHGEF3 PLPP1 PDE3A PFKFB3 TMEM50B ABI3 RNF6 SERINC2 STAC3 AQP1 UNC5B RALGAPA2 LENG1 LNX1 GATA2 GAS6 MTRES1 CDK14 LAT CRY2 TMC6 SMAD3 GAREM1 SH3D19 RGS5 SNAI1 MRPL37 GALNT15 CSTF1 SMUG1 TNXB PSMD7 SERTAD3 PURG ACVR1C PIK3CB PTPN18 CHCHD5 TOM1L1 ANKRD13D FADS3 NUBP1 ARHGAP20 PRKCB MERTK TATDN1 SLC1A4 S1PR1 SYTL2 MRGBP FAM151B LIPE SYTL4 PBX2 TSPAN11 PPARG CD200R1L DEXI PNPO ARHGAP15 TMEM236 LYPLA2 FHOD1 BBS9 PMF1 PHF5A CALM2 PSTPIP1 SDHAF2 FBLN2 TMEM109 GRK2 HDAC1 POP4 VOPP1 CLEC14A RND3 FNBP1 CHIC1 SCN9A FYN POLL REXO4 ANXA3 RNF103 CEP162 CCDC141 OAZ2 CCNG2 SLC66A2 HDGF HSPA9 CP SP3 GOLM1 UTP23 SPRED2 NOVA1 GGH UBA1 EFEMP1 DIP2C ITPKB NDUFS6 ANKRD28 ANGPTL1 NDUFS7 ATP2B1 PEX11A RIC3 MEA1 DHX8 PPM1H TFIP11 ALG2 MEF2C DDB2 SMIM29 FLAD1 DUSP8 TMED5 POGLUT3 SEMA3F EDNRB WHAMM GNAL SELPLG AMER1 SLC1A3 ENPP1 P2RX4 EBI3 MTUS2 ITGAM TSPAN13 FPGS PLPBP PHF24 C7 PPP5C ME1 STARD5 STIMATE AKIRIN1 SIK2 SLC4A3 CCDC136 FAM110D TNFRSF21 PTGIS AGRN PDGFB ROBO4 STK11IP OTUD7B ALG5 STK17B LVRN NNAT CAMK1 MSTO1 DOLPP1 PKIG SLC41A2 PUSL1 STAB1 CDK2AP2 EXO5 SNX10 MYH14 NOP9 DNAJA2 REEP2 ADSS2 PNRC2 EML4 HAUS2 DAPK1 MAN1B1 MCL1 WDR77 GEMIN8 EBF3 NELFCD TCEAL9 ANTXR1 PIP4K2C RGCC UFM1 RBM47 SCRIB NT5E RGS1 GNAI1 PFKFB1 SNX19 ARL3 NCKAP1L VIM RASD1 NUBP2 KCTD14 UBXN11 HSF2BP USP14 ATP1A1 INPP5D WDFY4 DIPK2B ZNF624 ARPC5L AIG1 WDR17 TBC1D20 MARCKSL1 HNRNPUL1 EIF2AK2 ACP5 DENND5B LAMB3 PI4K2B CCNF TENM3 TSC22D4 MRPS7 SMDT1 ZSWIM7 ETFRF1 DMAC2L TEX30 VPS18 ENOX1 NOL4L TGFBRAP1 PPARD ADARB1 ITGA3 HCRTR1 PPP3R1 PRCC EPDR1 LGI4 MDP1 ENOPH1 PRRG2 MCAM MCUB RFC5 DCN NR5A2 ABCC1 MIF STOML2 CORO7 GTSE1 PARD3 SMOC1 MEF2B LIMD2 SH2B1 TPRN FOLR2 RAB11A SACK1H ANP32A SPR CLIC4 HCLS1 RASEF ZNF34 POLR3K IPO5 PFKFB4 CEBPB MTSS1 NCLN CENPE ATG9A FLVCR1 GOSR1 TPST1 IQSEC1 DPYSL3 RPP38 RMI1 BTNL9 CORO1B PLEKHA8 VAC14 CBLB PREX1 ARL11 GPX8 SDC4 FANCE SHTN1 POLR2I FES PLGRKT FBN1 EGFR CRLF3 UNC13B VWF PFDN4 CREB5 TUBB CYP2U1 SLCO2B1 UCP2 CPEB4 GRAP E2F3 SLC25A5 DYSF FGL1 SLIT3 PARP12 B3GNT6 RNF180 APBA1 SKIC8 SDHAF1 EPAS1 BOP1 L3HYPDH ZNF354C MAST3 ZNF445 ENTR1 UAP1 SLC15A4 SNX8 HARS2 FGD2 ADRB2 IFI27 EIF4G2 EPHB4 HCFC1 TMEM208 NOTCH1 PDGFRA ALG1 GLI3 KLHL25 DPT NAV3 CDK18 CAVIN2 LMO2 PAXX TSC22D3 ATP5MJ LZIC SLC39A8 CD83 PYCR2 NDRG2 CXCL3 TRIM68 NDUFA3 PDE7B EVI5L NEK6 PYCARD SHROOM4 BAX COG1 GJA1 TLCD5 DENND1C VMA21 SNRK ZDHHC17 STX11 ABT1 GNB3 PPP2R3C MARCHF3 TRIP6 NR2F1 PLCB2 CAVIN1 PLIN4 BCAR3 TBXA2R TMSB15A LMNA VSIG2 RORA SLC44A2 GPR183 COLEC12 MPDU1 ADAMTS2 TMEM186 RSPH3 PCBP1 ITGB2 GCSH HPF1 MSANTD4 PTGER3 CATSPERG APBB3 FLVCR2 RCSD1 TP53INP1 LMCD1 FBP1 FLI1 CDON PARK7 DNLZ KLKB1 LRRC45 CHPT1 NGDN STXBP6 PTGER4 SEPTIN4 HECTD2 ISG15 TEX9 CYP4V2 MEIS2 FBXO9 PCTP MICALL1 PTP4A1 RBMS3 PIK3R3 DNM3 GATA3 ITPRIP KARS1 GPS1 SF3A2 CMC1 E2F4 A2M ADPGK RNF111 ITIH3 BLOC1S4 ARVCF JAM2 TSPAN15 ENPP4 SPI1 TTPA NT5DC2 KCNH1 TMEM254 MARVELD1 PSMC3 STK35 TTLL7 VEGFD CLEC3B ST13 LCP2 PTAFR RFT1 NRXN1 NECTIN2 ITPK1 PCOLCE2 PWWP2A EFHD2 NAT1 FAM78A KAT5 ZFPM2 HYAL2 LMOD1 MUSTN1 SLC17A9 EPB41 FCGR3A DGKZ SERPINF1 GAS7 CCDC117 CTSF PSMC1 LRRC1 EVA1C SLC38A6 FER PCDH18 FURIN RIN3 PSD3 ADCK5 FTSJ3 THUMPD3 FMNL3 MYO1F MMP28 IL16 TRIM2 EXOC6 ZNF839 IDH3B BBS4 TCTA RNF150 SIRAL1 NDUFV3 H2AC6 PPTC7 ADCY4 WDR45B PNPLA2 TAP1 GATAD2B HYPK SLC39A3 ALOX5 BANF1 ETS1 GPD1L ACACB IFNGR2 ZMAT1 PREX2 MTCL1 VPS72 PPP4R3A PTPN21 PLK4 JAG2 VCPIP1 ATP2C2 SGK1 HP KMT5C DUSP4 MET MPHOSPH10 PDCD7 BTG3 ZMYM6 NFKBIA MYZAP APOE THOC5 SAP25 NCALD RNF125 RABL6 MCM10 NME7 KLHL31 SLC19A1 TMEM256 COL3A1 NRK EMC3 GLOD4 PICALM ARRB2 ADAMTS4 WDR89 STK16 TM7SF2 SAMSN1 REM1 RARRES1 USP20 PDZRN3 RBM34 SORL1 FCGR2B SRCIN1 MRI1 EAF1 MLXIP GNG5 PSMG3 ADIG FBXO16 PKD2 TOR1B SH3BGRL MINK1 DXO HPGD CDC25B ECM1 SYT11 ABHD11 CIB1 SLC25A32 CPQ FAM222B RTF1 COL18A1 ACSL5 ZNF280B ALS2CL MTMR12 GUCY1B1 HMGCL RNF181 EXOSC5 P2RX6 CCL24 PALMD ITPKC CLCN3 KANK1 PPP1R18 LIG1 GNAS AGL DENND6B PDK4 NMI RFLNA ZNF345 MAMDC2 ASB14 MRPL17 H1-2 UBA7 DUSP15 VAV3 HOXB7 GNA11 NFYA IGFBP4 OSBPL11 RASIP1 SLC4A4 ADAMTS9 IRF9 ANTXR2 DPY30 NUDC SLC33A2 ZNF606 SPSB1 PRR5L HOPX TMEM17 IBA57 BCAM BCL3 UBE2E2 ZNF512B SLC2A13 FZR1 ELL2 PLSCR4 ERAP1 TFE3 ZBTB4 ARL4A PDE4A KIAA1191 TMEM87A DOCK2 KCNMB1 FXYD6 NFKBID TRPS1 CYYR1 CLUH PKDCC CDK20 FABP4 GPR173 UGP2 CD300A NKAPD1 ITGA6 MYLIP UBE2J2 TMEM232 CLMP NOL12 PLXND1 TBC1D1 IER3IP1 NTRK2 DCHS2 CLDN5 PAQR3 PTPDC1 SLC11A1 SAMD12 TIMP4 FRMD6 PRRX1 FGR AIF1 MEDAG JADE1 ADM EXOSC6 ADAMTSL3 BNIP3 ADGRL2 RHOU CFB ACVRL1 EFHD1 PLCG1 HARBI1 KANK3 MYOC GRK6 LYRM1 SLC26A6 RECQL TRIB2 TADA2B ABHD17C ISYNA1 PPP2R5A TREX1 ADCY5 ITGA7 EIF4A3 CDKN2AIP PHPT1 SAMD4A ACSS2 PAM ESR1 CFAP54 DGCR6L SVEP1 LUZP1 VWA3B HIPK2 NECAB3 VCP NFIA ZNF613 DOCK8 ZNF502 THRSP SLC48A1 CARMIL1 CDC42EP1 GPR180 SPATA24 NSMCE4A USP54 TUSC3 MTRF1 ZC3H13 ABCF3 PABPN1 ADGRF5 RASSF5 RFK TJP2 TM4SF1 ARMC6 CAMK2G IFT25 KCTD7 LZTS1 ALKBH7 HABP4 NOS3 COL1A2 VMAC RAB40C DUSP12 ST6GALNAC2 PSMG2 CHCHD6 FAM241A KDR RNF168 DLL1 KCNK3 PIEZO1 CHMP1A NAA40 TES TOR3A NES PHRF1 SEC23A GLT8D2 ITGB3 PRRC2A CLK3 RMDN1 DNAL4 VSIG4 ANKLE1 MILR1 CCDC32 DONSON GRHL1 MAOA RBPMS2 SIRT6 PLXDC2 TSLIG1 SIRPB1 SNX7 NTAQ1 NOM1 ZSCAN29 CD200 NAPA MTFP1 LOX ZNF276 S100B ZHX3 FN1 ZNF696 PPM1L POP1 PTGES CDH3 MYCBP DNAI4 POGLUT1 TMEM106A MXD4 MEPCE ABRACL ATP23 ILF2 PFKFB2 SLC12A2 ATP8B4 PKP2 HECTD3 CEP170B TGM2 SF3A3 FARSA USE1 USHBP1 TMEM44 COL5A2 DNMT1 IER5L SLC37A2 APMAP COQ8A SRPX RIPK3 LEO1 FBLN1 ERCC8 CDC40 PSMB8 CLEC1A WDR46 LANCL1 CPAP FGF1 GNPNAT1 NMRAL1 GPC6 WAS SLC45A2 GPX3 ST6GALNAC4 ADIPOR2 TCAIM PRELID3B RAB27A EFNB2 PKIB ZBTB33 TIPE1 ETNPPL GPSM2 TMEM156 HAUS1 PECAM1 ABHD18 LAMA2 JMY CXADR CPPED1 SLC2A4 PBXIP1 CDIN1 SDC2 MPZL1 DOK2 SYS1 SLC7A6 MAP7 AKR1C4 PAFAH1B3 C1R MLXIPL ST3GAL6 TEX35 TMEM117 MARK1 DISP1 INO80B RHOC UBXN6 RRAGB RNF220 KCNK17 NXN HSPA8 FBXO32 TNFRSF25 SLC27A3 SH3TC1 ARHGEF7 AGER PIK3CD ANAPC4 CDC42EP3 NEURL2 DDX59 PLEKHG5 HHEX HEY1 STX10 RAB30 CC2D1A ACVR2A RFC2 GSPT2 GSS CBS TBC1D8 RAB32 TEK YJU2 PDCL MMP2 XG PRDM1 PPAN FYB1 COL5A3 PSMA7 GDI1 ARAP2 DVL3 ADGRE5 MBOAT1 CCER2 NOC4L MID1IP1 F8 COL4A2 C1GALT1 GGPS1 SMC6 ATRNL1 SNX24 TMTC2 UBE2O MGAT4A FAABTP LYN SLC25A19 TBC1D10B C5AR1 RARRES2 DLL4 PTPRG EHD2 SGMS2 EML2 SH3PXD2A LYPLA1 MDFI SHFL CCDC68 LAMC1 POLD3 PPA1 IPO11 SPIRE2 PCBP4 BRD4 CLP1 SLC10A5 CYBRD1 CIDEC PTGDR CNTN1 SLC35F6 TYW3 SLAMF7 POLR2J CC2D2A PLXDC1 ZNF575 DHRS7B BICC1 HSF1 CNTN3 ACSL1 PDP1 IL18BP ALYREF SYNM BCAS4 NEMP2 NCEH1 C1QB NARF SOBP IL7R PACSIN3 GTF2I VLDLR CPNE8 GMCL1 YIF1B PRDM5 CIDEA SAXO6 TFPI2 STK38 MAP3K5 TMEM167B AGMO PIK3R5 LAYN UBR7 GNB2 ABCD2 SLC25A35 ANO1 RFX5 EMP2 DGKD CD163 ARHGAP25 MAST4 NTN1 KTN1 HCAR1 CSNK1G2 BOC MFAP5 ACTR8 IL18 FCHSD2 TLE5 MRTO4 DAB1 EDNRA SCO1 ACOT8 CHKA CLN8 GLCE FBRS CCDC107 CYBB DDR2 GEM FCN1 TPI1 GADD45G TLE4 KCTD11 PHF14 MMP19 CD99L2 SLC25A29 PRKACA BCS1L FKRP ZNF382 CHIC2 ACYP2 LEP HOXC4 GATAD1 ZDHHC8 ATP9A SYNCRIP CRIM1 PDGFD TINAGL1 FAM89B PUS10 MACF1 JPT1 ZNF311 TCN2 CBX8 UGDH PIN4 SMAP2 CCNB3 NFE2L1 RAD1 ZMYND15 CYP2B6 DOK5 ORAI1 MINPP1 TTI2 CMIP PID1 LDHB KHK ADORA1 KIAA1217 PNPLA6 AUTS2 PDE3B SIPA1 MRC1 TTYH3 MTMR10 SLC25A22 TRIM7 GADD45A CLEC12A MTMR11 APOLD1 GON7 COL8A1 VAMP5 CGNL1 ARHGAP28 HGS SETD7 GARRE1 TIMM8A SLC66A3 MYO19 PLK1 SDHC MRPL50 SMS ZNHIT2 PTS VCF1 AOC1 TRIB1 TCIM CD68 FGF10 PPP1R16B TNFRSF12A CCDC188 ARHGAP32 EEF1AKMT3 PRPF4 SLC7A7 PC GRN MAP2 SPARCL1 HMMR TSSC4 ARHGAP27 UST SDSL XKR8 SIRAL2 ATP2A3 GPAM TSC22D1 NKRF CDPF1 ZAP70 WFS1 ABLIM3 S100A12 GSDMB SLC25A23 GART TMEM134 G6PD CTTNBP2 MEIS1 CYB5R5 RILPL1 ZDHHC2 S100A1 PLCE1 LIN7A FUNDC1 SDF2L1 TRMT61B GFPT2 GEN1 SRGN PON3 UBTD1 TGFBR2 SORBS1 TBCC AKT2 RRS1 AP5B1 ACTA2 PRODH GTF3A SEC16A CDC14B PDZD11 INPP4B DZANK1 GTF2A1 KMT2B REL BAG2 ARHGDIB ZBTB7B LMAN2L ASS1 DEAF1 SLX4 RILPL2 IAH1 RALB SYK BAP1 PLEKHO1 RABGGTA EMP1 CD151 ADGRL4 PDE5A THAP4 SETD1A PPIP5K1 PKP4 PLIN1 ACAD11 RNF187 SLC35E3 IDH2 DAPP1
Column: 40104_2025_1265_MOESM2_ESM.xlsx-ASPC1vASPC2_DEG-Unnamed_0

Genes (1902): RECK TMOD1 ZRANB3 HMGN4 DDX10 AP3S2 CCP110 SLC39A9 MBOAT1 GPC6 IFI27L2 ELOF1 SOCS2 ALG8 ZNF696 PLD1 PKN3 LPL CDKN2C KLHL13 AQR ARID3A COXFA4 SCAI FUNDC2 ZNF705A FBP1 RIF1 ARHGDIB ZNF112 RNF217 ZNF782 ADAMTS10 TTLL12 LPCAT2 VCPKMT TRANK1 ZBTB7B UBA6 CCDC93 GSTCD TRAPPC10 ABCF3 RPF1 CCDC127 RBM7 AGBL5 CAMK1 MYL12B TWF1 COX8A RCL1 EIF4E2 AP2M1 KPNA6 TSR2 STRADA DERA NDST1 CNPY2 TTC13 EXOSC1 EIF4EBP3 MLLT3 NRF1 POLE3 CDPF1 CHM PCK2 HINT2 DUSP12 FAM222B ZNF688 NABP1 TMEM14C PRNP TRIQK DUSP23 DTWD2 DERL2 TRMT11 PFKL CNN2 MORC2 BTBD1 CLEC14A S100B CAMLG ALDH4A1 KCTD7 XPO1 WIPI1 PLA2G12A CRKL ANKRA2 PLD2 ZC4H2 TMED1 DEPP1 BAZ1A ZCCHC10 SVEP1 B9D1 AKR7A2 ZNF227 ANKRD13C DZIP1L SLC7A6 ARHGAP27 SLC35D1 NLRX1 NDUFAF5 MOB2 TCF15 RWDD3 DHRS1 SFXN3 SLC26A6 NEU1 PXN CSPG4 TM6SF1 HERC3 NT5C3A BBLN PHKA1 ARAP2 TBC1D4 PSMB3 QTMAN TNFRSF12A MAMSTR SMNDC1 TTC9C TNIK MRE11 DDX27 GCC2 FGR NDUFS6 MIPEP PIGC TSTD2 FAM89B NUP58 EGLN2 METTL22 DMPK CERS5 ZNF583 DCUN1D2 COX5A PRDM8 COX7B PRG4 CMTM7 PGAP3 CFAP91 EIF5A PCDHGC3 RNF180 SFMBT2 TPM4 MRPL1 LXN CLK3 ABHD11 TPRA1 HIF3A IMPDH1 KMT2B ATXN7L3B IKBKG EIF2AK1 DPCD IPO5 SDCBP ACAD10 GDPD3 KHK ERCC8 KCNK6 RBM41 PPP3R1 SPATA6 BPNT2 SH3RF3 CHRNE JMJD7 MTMR6 IBA57 ADGB UGP2 SHLD3 IFT25 CLCN7 PKNOX1 NAF1 SERPINB6 PBDC1 GRB10 ABI3 DHX30 PAM GAS2L1 VPS37B PLIN1 DNMT1 GLT8D2 INTS7 MARCHF3 FAM151B PSMD6 ASB14 KIF3A RSL1D1 PFDN1 RAB13 UBLCP1 LAT CHCHD10 DBNDD2 SDC3 ATG12 RANBP6 SLC27A3 PON3 HDAC2 GMEB1 RBM28 CEP57L1 ZNF821 ADIPOQ PPP4C HSD17B11 TYROBP ALCAM RGS16 KCNK17 CDK2AP1 POLR2F NECAP2 IPPK FAU TMC6 MED13 BTF3 DTNBP1 RPS18 ZNF438 MZT2B EEF1E1 PPP5C HACD1 CD200 C1QTNF5 TADA2A ACD PSMA4 FAM229A EMP3 CASP4 FAM76B GPAM CENPU PRSS23 RAB11A P2RX5 TGDS DBT PGAP2 PHLPP2 NSDHL MXI1 HSPA2 LPAR6 POU2F1 RASA2 ATP13A1 MYL12A MKRN1 BCS1L AIF1 AMMECR1 H3-3A DCUN1D5 CTR9 BTBD10 DEF8 ZBTB37 SERPINF1 ENO1 PTGER4 ACP5 SHMT2 ANTXR1 DISP1 RNF4 CCDC102A ZNF784 VPS72 RAB30 ZBED8 INTS11 LYSMD4 TRPT1 PLPPR2 GK5 PABPC4 GNPAT USP28 TCTA H1-4 FKTN LDAH AGPAT2 HFE TIMM23 TMEM129 VKORC1 STAC3 ATP5F1C SOX4 FITM2 CDC42EP1 MYO10 SYT11 CIZ1 POP1 RTN4IP1 ZNF182 SLC6A2 TUBGCP6 CETN2 CCDC18 UBE2Q1 VPS11 C1QC LIN37 NCLN NEDD8 PLK1 CDS2 EPM2AIP1 POLR1H PIGM TMEM100 CCL14 LAT2 TRAF2 MRPS17 PARN NDUFC1 AP4E1 RNF11 GDE1 KAT14 RPL36AL KHSRP BCL7B NEMP1 NUFIP1 MAP2K2 CXCL3 RNF214 CD1D TCF7 NDUFA1 CADPS2 SP2 PYROXD2 PDLIM2 SNX11 PDE3A SMC6 C1QA RUFY2 KPNA3 TSR1 UBXN1 ADIG SMPD2 TTLL4 POLR1B PUF60 BCKDHB RBCK1 UMPS HYAL1 ARPIN DTX4 IL7R SDHAF3 TRAPPC4 EIF2B1 PTH1R MIEN1 ZMYND19 CERK ARF4 HAUS2 ZMAT2 PIP4K2A CD163 CPAP SIRPB1 RPUSD3 LTV1 NUDCD1 AP1M1 OAZ2 MRPL18 CAMK2D TENM4 AATF SLC44A1 ZNF579 DDX54 EI24 EPS8L2 ZBTB33 AHCYL2 PEMT MXD4 DHRS11 GLRX3 S100A9 AOC3 TAF1B FANCM CCNB1IP1 COG8 CEP19 HCK EVI2A PRIMPOL EFS ATP5PF TAF5 NFATC2IP RTCA GTF2IRD2 COX4I2 PPIH TXNDC16 LYSMD2 TTC4 CCDC125 GLYAT PLA2G4A MCTS1 CDC14B SLC37A3 SEC23A PYGB BAK1 MCM4 SURF1 CYB5R5 AMD1 BAX CPSF2 YBEY SELENOO SHQ1 ADH5 TRIB1 HIRA NEO1 BRIX1 RER1 RAB3IL1 SLC25A22 SEC22C ABCD4 ZNF362 CENPF BOD1 SHPK ETV3 PLBD2 EIF1B EIF2S1 ASNS RPP25L PIGB ZNF445 FGD6 SNRNP48 ATP6V1B2 PTPRG ENKUR CDC42EP5 PIBF1 ATP5F1E HM13 AGER RSRC1 CCT5 CAMTA2 CCDC61 EFNA5 MST1 LAPTM5 DYNLT3 BOLA1 TSNARE1 SLC26A2 TSPAN31 KLHL29 NAT10 TMEM243 METTL9 PUS1 FKBPL SEPTIN4 EFL1 ATG2B DET1 FBXL8 TUBB4B ZNF471 HDDC2 FBXW4 RPL27 PACSIN3 ERGIC3 SEC11C NCKAP1L CYBRD1 CGRRF1 NAT14 FZR1 PLEKHG1 HSF4 R3HDM4 SELENOS TMEM86A SESN2 PSMC6 PTGR1 PA2G4 UBE2W SENP1 DHX34 RAD23B TRPC1 CBX5 SERPINB8 ZNF512 METTL1 ZBTB25 SGSM2 GPALPP1 RAI1 ZNF548 IRAK3 LENG1 DCUN1D1 GPN3 TMEM134 NAV1 CD93 ADCK2 B4GALT1 TMEM184B NTN1 AMBRA1 EMC3 TMEM234 THRSP COPS7A GATAD1 MED28 STX11 SEC11A SFI1 MAP3K6 MKNK1 GARS1 NLN TMTC4 WSB2 NKRF PREP FAM114A1 MAK16 FASTKD4 GEMIN5 LPIN2 CARMIL1 STXBP5 MBD3 CEP250 PCNX3 COPS8 G2E3 GRIN3A DTX3L ACACB PEX11B AP3S1 ZC3H8 B4GALT2 PLIN3 REEP4 RIGI CSK HAX1 LNX2 GJC1 CCL24 QPCT TBX18 PRPF31 SYTL4 RBM15B PLEKHO2 CHAF1A BAG2 SLC10A7 MRC1 NAMPT PDIK1L USP19 PPP1R36 ZNF570 MMP15 ZNF614 PRIM1 SDHAF2 NHERF1 SPEF2 MKI67 MRGBP ST6GALNAC6 CD248 KRTCAP2 TBCA MET ZNF503 ZDHHC8 TBC1D15 TTLL7 TOMM20 CREB3L1 FKBP5 UBAP2 NHSL1 LINS1 COL8A1 STX10 ZNF674 STK26 NAALADL2 COX20 NFKBID PRRG1 MEF2B MAP4K2 TCEA2 IFIH1 EMCN POLD3 CD300A EIF4EBP1 CNTN3 ADAMTS6 SUGP1 MRPL15 IDI1 CCNQ CARM1 PSMG1 DCK DVL1 SLC25A13 KRIT1 RAD51B SLX4IP SMIM12 PAOX VIPAS39 YIPF2 GGH GLE1 LAYN ENPP2 ASGR2 HARS2 MAP3K11 SLC67A1 HTATIP2 SETDB2 ZNF75D CCDC22 RASD1 BCDIN3D TRMT6 MYLK ZBTB18 ZFAND1 MRPS35 TRIM65 GNA15 CREBRF LYSET JMJD4 ARMC7 BLVRA ZNF133 RASSF4 POLR2G COQ8A NRXN1 ZNF518A PPCDC WDR82 METAP1 PRKAB1 BOK TMCO4 AP1G2 DESI2 RIOX2 GFER ARHGAP15 PCGF1 LIMK1 ZNF281 AASS TSC2 VPS8 UBB TMUB1 DENND1C ATP6V0A2 CXADR CHCHD4 PAN2 RPS23 IFT81 ADPGK CHST2 ATG4A DIPK2A CDC37L1 ZMYND15 CD3E UNC93B1 HAUS3 ATMIN HOXB3 SMARCD3 TRAF4 POGZ BIVM ATP5MF EDEM1 WDR17 CD83 AGMO NUBPL PAQR6 ISCU NOP58 BBS2 ITGA10 MRPS22 AGPAT4 TTLL5 APPL1 RMND1 SLC19A1 ZNF75A OSBPL7 CCDC150 EXTL2 NDUFA11 TMEM50A PPM1F MLF1 DAP3 NRK KANSL3 FTSJ1 ATOH8 BRMS1 RPL26 APEX2 PCTP RPUSD1 RLF USP21 HOXC9 ANP32E PLCE1 SCAPER SDF2L1 MGAT4B LRRC47 POC1B AIP GPR137 MYZAP BCL9 ATP5IF1 EML5 RCOR3 ZYG11B MMAA ZNF311 HSPA1A DNAJC16 CSTF3 MCCC2 MED25 ABCG2 TRNT1 RELCH RHOJ SIRT6 EDC4 ARMC2 MRPS25 NUDT17 IFT46 SAP30BP UBA3 GJA4 TPP1 DUSP7 CEP170B GPHRA FAM161A HOXB4 QARS1 COQ6 MCEE ZNRD2 SH3BP4 PMM1 NPTN SCARF2 LTBP2 RCBTB1 TAF3 ZNF202 CEP135 DLG3 ENTPD6 HDDC3 PDPR FGF10 SDSL LRSAM1 DAPP1 DEDD2 KIT PEA15 RUSC1 S100G KLF10 JRKL GPR107 CTPS1 FBXO36 CPQ FAM110A NRM AP4B1 NOX4 ZNF653 FLAD1 HOXA5 HINFP BHLHE41 POLG SLC2A4 CLP1 MAIP1 HEXD YIF1B BACH1 TMEM65 SP4 MRPS31 PURG UBALD1 HELQ JPT2 ZFP90 ATG4D GOLPH3L CHMP4A SH3PXD2A SELPLG RELA PARD3B MOCS1 YIPF5 RPS6KA4 TAF8 TCEA1 POGLUT3 GAS7 DEXI NUDT14 ATG10 TMEM237 CRPPA ATP6V1C1 LEP STARD5 TGM2 RBM38 SNX25 C1QTNF1 CHCHD6 GYG2 ZNF32 RARG TMEM167A UBE2F MRPS30 MED17 BABAM1 AKAP7 STX17 SLC20A2 LRRCC1 SLC4A3 NKAPD1 KLHL5 ADAM20 PAPSS1 MLST8 UBALD2 ALAS1 DIPK1A RMI1 CRACD KNOP1 ELK1 SENP5 MMUT GTF3A SLC39A3 NFIX XRCC3 SCAF1 ALG12 SAT2 PRMT5 PSMB6 XPNPEP2 SUMF2 NDUFB9 DNAJC14 TBC1D13 LDLRAP1 HMCES NCF2 SCAMP1 SARS2 SORL1 SIPA1L3 LMCD1 MTIF2 ITPKC SMIM14 TNK2 CIDEC CAPN1 FGL1 VPS52 CNOT6 MYO5A IRF2BP2 ZNF777 RETSAT ERGIC2 FBXO32 UBL4A CENPL PCCA BCL3 SRPK1 UBL5 CCDC71 PPIL4 CHKB TCEAL9 SHLD2 RAB7A COG6 FAM110D PRORP PDPK1 NUP153 RCE1 GRAP SLC37A4 FOXN2 ADCY5 RANGAP1 URI1 ARFIP2 KLC2 TXLNA CCDC167 ZC3HC1 PTDSS2 PRDM5 POGLUT2 NDUFB8 ZNHIT2 HMGN5 RASGRP4 BRCA1 PRDX5 RABEPK MYO1E MYO1D MIA ZNF286A MCMBP MPHOSPH10 SMUG1 SRP19 POMP SMPD1 TGFB1 NAE1 DLL1 MRPS7 SLC38A10 ABCA3 USP54 AIDA HMGCR ANAPC16 ZNF513 CCDC69 TOM1 PIGT SGMS2 PLIN2 TTPA UBE2V2 SYNCRIP CDK3 NES PDSS1 DMAP1 CLMP ZNF18 PAQR3 TSR3 TIMM8A ERN1 SMCR8 SLC35B1 HDHD5 CASKIN2 HHEX BIRC3 SLC30A9 ALKBH6 TCERG1 GTPBP2 FAM193B GET3 UBXN2B USP33 MLXIPL FBXO34 PMS1 NFRKB TPX2 SYNC HTRA2 FGL2 CENPB MTF1 MORC3 MRPL40 AP4M1 GCFC2 ZNF711 NQO2 RNF126 TSC22D4 MKRN2 SKIC3 WDR5B ADAT1 CHTF8 FCGR2B NFYA RDH13 POLR3C ACAD11 NAT9 MRPL37 ADPRS EXOSC6 ODC1 PPP1R16A SNX7 RIC3 ADRM1 MVB12B TASP1 NCDN ADORA1 SRPX2 CBS ZBTB20 AFG2A RAB4B MCAM MPND POLR1E COX5B ENOSF1 GPRC5C EXOSC4 ZMAT3 RPL11 ZNF532 ALDH9A1 CYP51A1 DNASE1L1 CDC42EP3 MTR TPK1 CLCF1 PDE5A LMBR1 EHMT2 ZDHHC17 HAUS7 DUS2 NDUFB11 SLC30A6 CDK5 MTRF1 GCNT4 ATRAID BORCS8 ITGAM DIS3 KRCC1 PDE12 LYPLA2 TRDMT1 CLMN ALG3 FOCAD ACSL4 CEP128 DPF2 SCOC TFRC PYCR3 RTN4R ATPAF2 TRIM23 UGGT1 DNAJC24 RBM34 ADI1 CMYA5 XYLT2 LNX1 CDCA7L ELP5 PXK RNF145 MICALL1 CDK10 CENATAC ZHX1 TENM3 SNX19 VPS41 NEDD1 KLHL11 SRP68 GNAS ALPK1 BTBD6 ZNF451 DGCR8 APMAP PSME1 MTMR2 NDUFS8 C4A ACYP2 PSMG3 MOCOS CIB1 NOL12 CLPX P3H3 KLF7 RGS7 BOLA3 TFAM AFTPH SACK1H CIPC MPV17 TMEM187 MRRF DDX39A CDYL MFSD1 CSRNP1 FARSA URB2 CNPY4 STXBP6 IMPACT DDX52 CDH11 MID1IP1 MRPS2 CEP63 TRPV2 FDFT1 CWC25 NACC1 IFT52 ERAS CACUL1 MCRIP2 RPL37 ANK3 CR2 MMP28 GRPEL2 CAVIN2 PEF1 CD302 NUDT7 METTL23 RC3H2 TUBA1B LEMD2 PPP1R3B RSPO3 PELI1 NEK9 SLC16A1 MYO19 GBA1 KIAA0319L BCO2 CD84 TCF12 BCL2L12 CLTB CYP7B1 CD247 SEC23IP RIT1 UQCR10 TIMM22 UBE2Z GUSB ANKRD13D TMEM39A SLC25A23 TOMM6 STK25 RILPL2 ROBO1 TMEM245 ZSWIM9 FCER1G MRPL19 MT-ATP8 SLC29A2 CSTF1 SLC25A38 CAMKMT CAPG ACSF2 VPS37D PLCL2 GRWD1 TPCN2 UQCRB KRABD2 MANBAL SUPT16H CDIPT EMSY PTGDS STAT2 LZIC SRD5A3 TOMM34 CDK8 ZDHHC7 CNEP1R1 HEXIM2 ZNF606 PCSK6 ARVCF NOP10 ERAP1 MYO1F SPRYD7 PTPDC1 SLC39A11 GABARAPL2 CBLL1 ADGRA3 EDF1 NDUFB5 CLHC1 JCAD IMPDH2 SGF29 CEP44 NSUN5 SLC29A3 UNK EIF2AK3 COPS3 AURKC RFC2 AKIP1 SLC10A5 NEXN MPDU1 UXS1 ACSS1 APBA3 PLIN4 CNOT9 CPD TES IL2RG MTPAP MED29 DONSON EIF2B3 SPOCK2 TMEM156 WDR47 SNX17 RPS6KB2 MIB1 PRKACA OGFR EIF3F USP35 PCGF3 CFH EEF1AKMT3 ZBTB44 ADIPOR2 DENND2A RPL12 GLB1 MAP2K4 GADD45GIP1 GRAMD2B HSF2BP BCKDK SKIC8 POC5 CYP2B6 PRPSAP2 B3GNT6 MPPE1 ACOX2 MEAF6 COX7A1 EIF2B4 COL12A1 MXD1 UBE2M ATP5MC3 EIF4E3 TAP2 ADPRM SF3A1 HLF CDK9 SYNJ2BP DOK1 RWDD1 IPO11 LCMT1 MED4 SRPX PIP4K2C SPATA2 MED21 IL27RA NTNG2 EFTUD2 PHC2 ZNF397 FRK MGST3 GPATCH11 SLC22A5 TOE1 TMED9 RCAN1 KYAT3 EXOG PGAM5 PSME3 ASL RIPK3 CDC50A QSER1 ATP10A SLC39A6 S100A11 CCT6A IL18BP RNF14 TMEM147 ALG2 PRKAR1B COPZ1 PTPRJ MRGPRF PRXL2A CIAO1 HARS1 NIPSNAP1 ZNF605 ZNRF2 LMOD1 URGCP PNO1 EIF2B5 NGRN SQLE SCARB1 E2F6 PXMP4 PLOD1 LDLR SLC25A29 FANCE ARHGEF25 WDR25 SNX1 HK3 STX2 SPRING1 XRCC1 MMD CRYZ MSANTD4 SUPT6H EFCAB11 VMA22 DDX1 PITHD1 DICER1 PSME4 KIAA1958 MCU RFX1 BCL2L2 TUBG1 GRK6 ROMO1 DHCR7 NMD3 ZNF383 GLRX5 MRI1 KATNBL1 UCK1 AKT1S1 MSTO1 AKNA CPSF3 SLC7A8 PDE4D TANGO2 MDH1 ANKRD44 SIPA1L2 KLHDC4 RRAGB TLCD5 PHB2 PDZRN3 SLBP CEP131 PPAN KLHDC10 KLHDC1 BID PURB MINDY4 IMMP1L FBXO16 ZNF420 PAFAH2 DNAJC28 TMEM161A ZCCHC2 NUFIP2 OTUD7B APOOL NEK3 HS1BP3 SNRPN TFDP2 TP53 TRERF1 RILPL1 GNL2 FAM3A SCAMP2 SMIM29 CCNDBP1 INSIG2 WTIP ALG5 LZTS1 ARFGAP1 MRTO4 MOGS FBXO22 MRPL2 VPS50 TIMM44 UTP15 JDP2 ORC2 PSTPIP2 ITPK1 MED11 TMA16 HABP4 GNPDA1 DHRS7B COQ2 TRIB2 DFFA PLCB1 ATP13A2 SKI NICN1 AHCYL1 LIN9 MARCKSL1 TLE3 CLDN12 XAF1 ATAD1 NOVA1 CRTAP TIPE1 SLC61A1 VSIG8 SOCS4 OLA1 GMIP PRPF38B ELF1 DARS2 KCTD11 TMA7 RPP38 GSTA4 SETD1A ZNF526 ANKEF1 DNAJC11 RFC4 DCAF12 GEMIN6 ZNF184 TFE3 KRTCAP3 BLOC1S4 GTF2H2 BMS1 ADAMTS5 ADGRD1 RPS27 ERRFI1 SLC52A2 BRIP1 HGSNAT NAT1 ALOX5 SARAF NXPE3 PCK1 ZC3H12A GKAP1 ACBD4 SERPINE1 ILF2 DOK5 SNRNP27 ALG1 CHUK FAM91A1 RNPS1 INPP5A SMPD3 DRC9 HMBS AZIN1 MTERF4 PDK2 DYNLRB2 MLLT1 RHBDF2 MAGEH1 RPL39 ISOC2 CREG1 FAHD1 MIER3 GCC1 TANGO6 CENPT ZCCHC3 FRA10AC1 NUP93 LSM3 POP7 S100PBP METRNL TPST1 ZNF624 NOC3L SNRPD2 UBD PPA2 PRADC1 TCAIM FTL MRPS10 HIBADH TUFM SLC49A4 PNPO BNIP2 PDXK DYNLRB1 AARS1 NXT1 CSNK1G2 TMCO6 USP20 HYI VWA1 UQCRFS1 CEP89 DYNC2I2 PHTF1 ARHGEF3 IFT43 ZNF181 ESR1 SPON1 ZGPAT BMAL1 NECTIN2 IRAK1 CPSF4 SLC30A1 PRDX1 FGD1 SNRPD3 DCAF11 PRR13 ACSS3 IPO4 DMAC2 STEEP1 EIF3L KIFC2 NDUFB3 WRN DAB2 ZBTB38 CRY1 TMEM232 STAB1 EIF4E ATL3 SLC25A34 BCORL1 PRKCA GRPEL1 PI4K2A CISH CTDNEP1 GAREM1 MCUR1 RPL10 NCAPG2 NDUFAF3 FLRT2 THAP7 IP6K1 CDC42SE2 GCSH SERF2 ANXA3 PTP4A1 TRAPPC5 GTF2H4 CORO1B AVL9 TMEM17 SH2B2 LAMTOR5 GRK2 CYB561D2 RPS13 MDFI PFKP GFM2 RPL32 PRXL2B WBP4 ABCD1 FYB2 OSMR ELP3 FOXK2 FCGRT VARS2 RPS16 SLIRP DDX56 MTRR TBC1D7 UBXN6 ITGA3 MARVELD2 CS CPLANE2 ASB11 RPS7 RRP9 RPN1 ZNF521 MAU2 CCDC90B SPAG1 LONRF1 TTC7A IRF1 RRAGD FAM168A PDLIM4 NKG7 CTDP1 SPCS2 CHMP1A PUSL1 ZNF354A HOXC4 IFI6 DTD1 TMTC3 MAP3K8 EID2 FECH TPM2 ABCB10 ACVR1C KLHL9 RPS21 DPAGT1 NUP107 XKR8 NFE2L3 TBC1D24 IGF1 RHOBTB3 MAP3K2 ADRB2 TMEM222 MTA2 THAP12 RFC3 CGNL1 ZMIZ2 ZNF496 JAM3 RFX7 MMP19 DBI YPEL5 IFT57 RABGAP1L PPFIBP2 CCDC174 TBCEL MTBP MKS1 MFHAS1 PHPT1 CAD VDAC3 CRYL1 FUNDC1 ARSA PPRC1 TMEM117 POLR2J DTYMK TNS3 PARP8 TSKS EDEM3 SIX1 RYK ZNF22 MVK NKIRAS1 MBIP ENGASE ODF2L NUP35 FAHD2A SLC35E4 ZNF197 HAUS6 SRFBP1 GPM6B GAS6 MAST2 COG5 CNTN1 GNA11 ETFBKMT GVQW3 GFRA4 RUSC2 TOMM5 FANCL LZTS2 NDRG2 MLX IDO1 BTRC SPTY2D1 WDR35 POLD1 THADA PSEN1 RAD9A CHAMP1 GSK3A DHFR PRPSAP1 UCKL1 EML2 CNOT3 NOC2L PTCH2 CASP8 LIN52 DCAF7 SERINC2 CCDC85C GEN1 BRF1 SH3RF1 SFRP5 DUSP3 BCAS1 SPG21 MYD88 KCTD5 AQP1 PES1 FKBP8 SCN9A RBM45 FBXW2 PIK3IP1 MLH1 TSLIG1 DUSP15 ACVRL1
Column: 40104_2025_1265_MOESM2_ESM.xlsx-ASPC_SAT_SCKvNK_DEG-Unnamed_0

Genes (730): MAST2 ARSB NADK2 MED6 OBI1 MMP28 ANP32A NOTCH1 SLCO2B1 HHEX GMEB1 TTC8 RAI1 CFAP91 UBL4A PPID ENAH ZNF311 IFT20 MARCKSL1 HOXD4 POLD1 XRCC1 ZNF655 TAOK2 SEPTIN8 WDSUB1 ATP8A1 SP140L PPFIBP2 CSNK1E HOMER1 MSRA UBXN4 TENT2 CRIPT SMAD1 UROD PEX6 MECR PPP1R9B AFAP1L2 PRCP CEP57 NSMCE1 LZTR1 SERPINB6 ULK1 ALPK3 ECHDC2 GORAB MOSMO NDFIP1 TXNRD3 DDX10 URI1 CDAN1 OPA1 MET USP10 SCAMP4 SPON1 ASAP3 RCAN1 TPD52 PIGH ULK4 PIEZO1 NSUN5 PPP4C IARS1 PLEKHJ1 UBE2G2 ZNRD2 HMOX1 BCL2L11 DENND1C TMEM131L PSTPIP1 DBT ZNF624 DCUN1D1 SETD9 E4F1 SYK NT5C ARHGEF11 ISYNA1 UMPS TEX30 FARS2 POLD3 ZNRF2 STK11IP KBTBD3 SMTN NECTIN2 MMAA DNAJA4 PLAG1 MAPK6 LGALS4 TRAF3IP2 SFMBT2 SLC20A2 MRPL40 AQP1 BTG3 ST6GALNAC4 PITPNM2 NFKBID MTA3 PTPRS MRPL48 PIM1 ARAP2 PGGHG PROCA1 STYX GK5 DHRS1 MLLT6 RNF2 LRRC57 EMCN RBM47 JCAD CDCA7L AHNAK2 DNAJB12 ADIPOR1 SLC35D1 SNRPD1 CHKA KDSR TMTC4 RNF41 TRIB1 EIF3F LIN52 BAZ1A ADA TAMALIN PPP6R1 ENTPD1 ST6GAL1 KLHL26 RPS6KB2 CENPF POLR1B COPG1 TRIM7 AKNA TLE3 PRIM2 BMP1 SAE1 ME1 HMMR TIPE2 RASD1 TTC7A GLRX3 HMCES CHD2 TBCA VARS2 PIK3C3 CCDC34 GLMN MAP4K2 ANKRD28 THUMPD1 VPS16 EXOSC7 BRMS1 ABCB10 TMEM126B POLI ZNF787 DZIP3 SCPEP1 AUTS2 FMO4 PHC2 CPQ ANKS3 PSMD14 LBP MYO1F EIF3L PKIG PSMD9 SH3YL1 MSS51 ATP6V1H TRIM47 MRPL21 RBM19 ZNF358 LTBP2 ALG12 PLXDC1 SEPSECS MED24 NDOR1 XPNPEP1 DERA CEP44 CCDC61 GSC INPP5K FBXO36 TSC2 SOAT1 PPM1A COPZ2 TEPSIN ABI3 SNAPC5 POLR1A TCF15 BLNK AHSA1 GPN3 F11R GATB FADS3 PURB TSEN15 ERMP1 NEO1 ATG4A HOXB4 PRKAB1 BLCAP SLC25A40 NR2C1 SIGIRR TMEM164 MYCBP MTCL2 PINX1 NKAPL SEC31A GCSH KMT5A TNIK CAPZA2 DNAJA3 RRAGA SYTL2 PEX11G TCEANC2 FOCAD RARA OMA1 UCKL1 ATP2A3 PTPN21 ABCA3 ADAMTS15 GMDS SCAI GANAB UBXN11 NKRF VSTM4 TMC6 LCMT1 PEX3 FKBP8 TGDS PHTF1 NAA10 HEXA CSTF2T ITGA9 HDAC4 NAGA ARHGAP15 GSS ARF4 LIMK2 IPMK TASOR2 ETFA LFNG SMAD6 TFEC HOXB8 DDIAS IFRD2 PRSS23 FAF2 TNFAIP8 METAP1 SSPN ZFP62 MRPL22 LMCD1 LRWD1 LMF1 ZNF70 ACKR4 MRPL49 VPS37A CAB39 TSPAN12 TEX2 BIN2 SLAMF7 RRP1 ACTA2 NTAN1 WWC3 KCNJ8 ZNF18 RAB3IP MTERF2 NSA2 MVK SCAF4 UQCRC1 CDK5 SEPTIN5 CEP152 EVA1C GANC MTA2 MAOB ARRB1 TCF12 SPRYD7 COBLL1 NAPA TDP2 MAPK1 ZNF112 IFTAP MYO18A MAPK12 SIL1 LCP2 EIF4E PACSIN3 SLC4A3 PLEKHG3 PARG ERN1 CDPF1 ITGAM ADGRL1 ZNF688 CD244 PCGF3 WDR83 DTWD2 DHPS PARP6 TESK2 DNM3 ALKBH8 SHQ1 MSANTD2 ASB11 TAF5 PCBP1 WDR59 PTPRB PDE4D NTN1 QSOX2 WDR3 GEN1 PPP1R2 BRCA1 DOT1L FKBP15 ACACA IL4R XPNPEP2 LARP4B DUSP8 CDK17 SDCCAG8 SH3D19 PSMD4 ZCCHC10 NUP155 CA5B ISOC1 GFRA2 GSR BRWD3 SPIRE1 MYO1G GNL2 HES1 DLL1 GLYR1 SERINC5 AVPI1 HAX1 PPP1R7 ATG5 RMI1 AP1G2 INPP5A ARHGEF26 MATN2 MID1 HSF4 PDHX HDHD2 PCGF5 RRP8 ZNF500 LDLRAD3 NRF1 COL16A1 TGFB1I1 ZNF524 MTUS2 PRMT5 KATNBL1 D2HGDH MSTO1 MAGEF1 SPNS1 PELP1 GNA15 PNLDC1 MARCHF3 PDZRN3 PIGO HMOX2 SAP30BP HP KPNA6 VPS53 RNF181 NOD1 DNAJB5 PRAG1 TRAPPC4 F8 NOP53 MCOLN1 SH2D3C MDFI ATP8B2 COMMD3 DPH7 RAB27A ZFTRAF1 WDR6 CDC14B PAN2 SKIC2 CAPZB IKBKB RABGAP1L MBOAT1 SEPTIN4 SYBU MORN4 CCNYL1 JMY SLC25A33 NXPE3 EME1 DPYSL3 SYNJ2BP RIPOR3 CLMN TSHZ1 PRKCB CD300A SSH1 MRPS25 MRPL12 SLC27A1 XPO6 CEP43 THG1L ZMYND19 KAT5 VSIG2 LAT CLTRN CDK8 HMBS ERI3 CHMP6 RTF2 EXOSC2 MACROD1 MRGPRF E2F3 VASH1 HPS1 STXBP2 ELK1 YIF1B FAM89B MKS1 CHMP4A TUFM DEDD2 HDHD5 LRRC1 RAD52 TMEM232 MRI1 TRIM26 AFG2B ALKBH6 GMFB NR2F1 ABRAXAS2 ELK4 BAP1 NICN1 RASIP1 RANBP3 PRRX2 NEK9 POLR2I STX5 CLK3 ZDHHC13 CCDC32 NAT9 ADPRH TNFRSF1B SNX19 BMAL1 TENT4A NISCH MAN2C1 RCBTB1 NELFE CFAP69 HLX LRRC8D GSDMD TBC1D7 RHOJ VASN ADAMTS9 POMGNT2 ETHE1 GRK2 ASB14 CPSF2 SLC7A7 BCL3 GNB3 CD164 ABCG2 PLAA GALNT1 FARP1 SLC49A4 WDR25 LONP1 RPS6KA4 CFAP54 PLCD1 PLXNC1 INO80E PSMA5 BANF1 RGS3 RFLNA RGL2 PHKG2 JMJD4 DNAJC11 CCDC57 UBN1 MACROH2A2 GMNN MAPK8IP3 RELCH SPIRE2 RNF180 RMDN3 KLHDC8B CDC73 PFKL MAML1 YTHDF1 RCN3 DAB2IP POLR1E GPR183 UBXN6 DDIT4 KIAA1958 NOAZFP TNKS2 VPS33A WDFY4 EIF3M TCF20 DENND6B CEP135 TIMMDC1 PPP1R3E MLLT3 SLC3A2 TGM2 SLC38A9 B3GNT9 GIN1 FCSK NUDT9 BTRC SEMA4C PGM2L1 CIAO1 EFTUD2 CSK NXN CROCC ACD FBXO34 MAD1L1 TNFRSF12A AGPAT4 LMAN2L THAP7 FAM53B DPCD ABHD1 SIAH2 ACVR1C SNTB2 PPP1R21 ZC3H3 MTRES1 APRT RHOBTB1 SPATA24 PRPSAP1 EFNA1 B3GNT3 DSE SIRT7 GGNBP2 STAT5B PARP2 IMMT LDLRAP1 GPS1 ADCY7 HMGXB3 TRIM11 GCAT TAB2 ZNF277 PIK3C2B UHMK1 MEA1 ATPSCKMT OXNAD1 CIBAR1 MRPS28 BPNT2 CUL2 EHMT2 PFKFB2 IRF1 DOK5 QTRT1 MIB2 URGCP CDKN1A ATP10A CYP7B1 KHK KIF1C PIAS4 MCU NUDCD1 SECISBP2 ASS1 GRAMD4 PHKA1 PABPC4 UNC13B KLHL17 TRAF7 PRRC1 UBA2 ESYT2 MID2 CTC1 TMSB15A CDH11 ESD SGF29 FASTK RAB31 GFUS NSMCE4A ARPC1B SENP1 HYCC2 MYCBPAP RCOR1 LYRM4 TSPAN18 EXOSC9 AGL RANBP17 SLC37A2 KATNIP UQCC1 EIF2B3 DRAM2 EAF1 EFCAB11 INTS2 UBE2E1 HYLS1 AFG1L PTH1R
Column: 40104_2025_1265_MOESM2_ESM.xlsx-ASPC_VAT_SCKvNK_DEG-Unnamed_0

Paper: PMC12450340 (part 2 of 3)
